Source: Rummagene, which extracts columns of genes from supplementary tables. Genes are given as human symbols even where the study used another organism, and not in the table's order.

Genes (6): CTSB CXCL8 GP1BB IRF3 PLAUR SCN2A
Column: animals-13-01870.pdf-0-Gene_Name

Paper: PMC10251909
